Gene lists read by software from the paper's tables and supplementary files (Rummagene). Names were converted to human gene symbols, whatever the organism studied; row order is not kept.

Genes (6): ABO, F11, F2, F5, FGG, ZFPM2
Column: v1.xml-Table_2-Combined

Paper: PMC5395047
